Paper: PMC10853551
Gene lists read by software from the paper's tables and supplementary files (Rummagene). Names were converted to human gene symbols, whatever the organism studied; row order is not kept.

Column: 41598_2024_53513_MOESM1_ESM.docx-4-Lineage; 41598_2024_53513_MOESM1_ESM.docx-5-Lineage
Genes (11): ATP5PF DIO2 DIO3 F2 F3 F5 F7 F8 F9 FUT1 PRB3
